Gene lists read by software from the paper's tables and supplementary files (Rummagene). Names were converted to human gene symbols, whatever the organism studied; row order is not kept.

Genes (135): ADCY3 ADPRH AHI1 AMZ1 ANKRD46 ARID5B ATG16L1 BACH2 BAHCC1 BATF BCL2L11 BLTP1 CCR1 CD28 CD40 CD44 CD80 CEBPA CFB CISD1 CNTF COMMD7 CPEB4 CXCR4 DAP DNAAF9 ERAP2 ERRFI1 ETV7 EXTL2 FLVCR2 GNA12 GPR31 GSAP GTPBP1 HDAC7 HLA-DQA2 HLA-DRA ICAM2 IKZF1 IL10 IL12A IL12B IL15RA IL18RAP IL1R1 IL27 IL2RA IL2RB IL7R IQGAP1 IRF1 ITGAX ITGB8 JARID2 KCTD6 KIAA0319L KPNB1 LITAF LSP1 LYRM9 LYST MALT1 MANBA MAP3K8 MARS2 MBOAT1 MTMR3 NFKBIZ NOTCH2 NRBF2 NUPR1 OTULIN PHF19 PLA2G4A PLCL2 PPIF PPP1R11 PPP3CA PRDM1 PTGER4 PTPN1 PTPN2 PUS10 PVR RAB12 RASGRP1 REL RERE REV3L RMI2 RNF114 RPS20 RUNX3 SATB1 SLAMF1 SLAMF7 SLC15A3 SLC15A4 SLC1A2 SLC4A11 SNAI1 SOCS1 SOX4 SPPL3 STAT3 STAT4 SUFU TENT4A TESC TLR1 TMA16 TMBIM1 TMEM87B TNFAIP3 TNFSF15 TNIP1 TNIP3 TOX2 TRAF3IP2 TRIM14 TRIM27 TRIM8 TSFM TYK2 UBE2L3 USP25 VAV3 YRDC ZBTB10 ZC2HC1A ZC3H12C ZFP36L1 ZGPAT ZNF438
Column: 13059_2022_2702_MOESM2_ESM.xlsx-Table_S4-expressed_nGene

Genes (66): ADCY3 ARID5B BACH2 BCL2L11 CCR1 CD28 CD40 CD44 CD80 CISD1 CNTF CPEB4 CXCR4 ERAP2 GNA12 HDAC7 HLA-DQA2 HLA-DRA ICAM2 IKZF1 IL10 IL12A IL12B IL15RA IL18RAP IL1R1 IL27 IL2RA IL2RB IL7R IRF1 ITGAX LITAF MALT1 MANBA MAP3K8 NOTCH2 NUPR1 PHF19 PPP3CA PRDM1 PTGER4 PTPN1 PTPN2 PVR RASGRP1 REL REV3L RMI2 RPS20 RUNX3 SATB1 SLC15A4 SNAI1 SOCS1 STAT3 STAT4 TLR1 TMBIM1 TNFAIP3 TNFSF15 TNIP1 TSFM TYK2 UBE2L3 ZFP36L1
Column: 13059_2022_2702_MOESM2_ESM.xlsx-Tabe_S5-Target_gene; 13059_2022_2702_MOESM2_ESM.xlsx-Tabe_S5-expressed_nGene

Paper: PMC9229144 (part 3 of 3)
